Paper: PMC11342204
Source: Rummagene, which extracts columns of genes from supplementary tables. Genes are given as human symbols even where the study used another organism, and not in the table's order.

Column: mmc2.xlsx-Direct_consumption_coefficients-Data_S1_Direct_consumption_coefficients_related_to_STAR_Methods; mmc3.xlsx-Investment_coefficients-Data_S2_Investment_coefficients_related_to_STAR_Methods; mmc5.xlsx-Net_exports-Data_S4_Net_exports_unit_104_Yuan_2017_price_related_to_STAR_Methods; mmc6.xlsx-Consumption-Data_S5_Total_residential_and_government_consumption_unit_104_Yuan_2017_price_related_to_STAR_Methods; mmc7.xlsx-Sectoral_output-Data_S6_Sectoral_output_Pre-Eq_unit_104_Yuan_related_to_Figure_6_and_Figure_9; and 5 more
Genes (16): PSMD1 RPS13 RPS15 RPS16 RPS17 RPS18 RPS19 RPS20 RPS21 RPS23 RPS24 RPS25 RPS26 RPS27 RPS28 RPS5
